Gene lists read by software from the paper's tables and supplementary files (Rummagene). Names were converted to human gene symbols, whatever the organism studied; row order is not kept.

Genes (46): ABCC4, ABHD16B, ABI2, ABL1, ABO, ACSL1, ACTL6A, ADAM8, ADAP2, AGO1, AHSP, AKT1, ALDH1A1, ALDH1A2, ALOX5AP, AXIN1, BCL2L11, BCOR, BLK, BMP2, BRD2, CBFB, CCN2, CCND1, CCNJ, CDKN1A, CLC, CNR2, COMT, CREBBP, DNTT, DPY19L1, FCGRT, GABARAP, H2BC26, H4C5, HIC2, HSP90AB1, MYCBP2, NCOA7, PKIG, PLEC, PRR7, RPS6KA1, SP1, UQCC3
Column: 41375_2022_1508_MOESM1_ESM.xlsx-Supplementary_Table_1-Unnamed_2
Caption: Here, we first confirm that the upregulated genes of the RUNX**1**  Supplementary Tables 1 to 7

Genes (59): ACSL1, ACTA2, ACTL6A, ACTL6B, ACVR1B, ADAM20, ADAMDEC1, ADGRF1, AGO2, AGO3, AK2, AKT1, AKT2, ALDH1A2, ALDH4A1, ALDH5A1, ALOX5, AR, ARG2, ARHGAP22, ARHGEF18, ARID5B, BAHCC1, BPGM, BRD2, CAMK1, CBFB, CDKN2A, CLDN5, CR1, CREBBP, CTNNB1, CTSK, CYP1B1, DOCK10, EFHD2, ELF1, EP300, FOS, FOXO3, GLI2, H1-3, H2AC25, H4C12, H4C6, ITGA4, LBHD1, LFNG, MAD1L1, ME3, MTSS1, PFDN5, RALGAPA2, RSBN1, RUNX3, SEPTIN9, SMAD3, TPD52L2, ZNF581
Column: 41375_2022_1508_MOESM1_ESM.xlsx-Supplementary_Table_1-Unnamed_3
Caption: Here, we first confirm that the upregulated genes of the RUNX**1**  Supplementary Tables 1 to 7

Genes (64): ACTL6B, ACTN1, ADAMTSL4, ADCY3, ADD3, AGO3, AGO4, AKR1C3, AKT2, AKT3, ALOX5AP, AMIGO2, ANGPT1, AP3S2, ARHGEF1, ARHGEF12, ARID1A, ASAP2, BGLAP, CBFB, CCND1, CCNH, CD200, CNR2, CPXM2, CSF2, CSKMT, CTLA4, CTSL, CUL1, CYP1B1, ELF1, EP300, ESR1, H4C6, HBA1, HDAC4, HES1, HMGB1, HSPA8, IL3, ITGAL, KLF16, KRI1, LEF1, LGALS12, METRN, MYG1, NFATC3, NUCB2, OCLN, PHF23, PRKCE, RUNX3, SDC1, SH2B3, SLC35B2, SMAD3, TEAD1, TTLL2, TXNRD2, VASP, VPREB1, ZNF580
Column: 41375_2022_1508_MOESM1_ESM.xlsx-Supplementary_Table_1-Unnamed_4
Caption: Here, we first confirm that the upregulated genes of the RUNX**1**  Supplementary Tables 1 to 7

Genes (64): ADAT3, ADCY7, ADCY9, ADCYAP1, AGO1, AGO4, AGTR1, AKT3, ALDH1A2, ANXA2, ARHGAP45, ARID1B, ARID5B, ARL4C, ASH2L, C11orf98, CAMK1, CBFB, CCN2, CDK7, CDKN2A, CH25H, CLC, CLEC14A, CNDP1, CPXM2, CRHBP, CRKL, CTSV, DLX5, DVL2, ELF2, ELF4, ELOVL5, FCER1A, FOXP3, GPAM, H4C6, HBB, HCFC1, IHH, ITGAL, JAG1, LGALS3, LIFR, MDM2, MRPL54, MYC, MYO18B, NFKBIE, NPDC1, PAX5, RASSF1, RNF166, RORC, RPL27, RUNX1, SLAMF7, SMAD3, SMAD4, TEAD2, THEMIS2, USPL1, VPREB1
Column: 41375_2022_1508_MOESM1_ESM.xlsx-Supplementary_Table_1-Unnamed_5
Caption: Here, we first confirm that the upregulated genes of the RUNX**1**  Supplementary Tables 1 to 7

Genes (63): ADGRE2, AFF2, AGO2, AHR, ALDH1A2, AMPD2, AR, ARID2, ARL6IP1, ARMCX2, AXIN1, BCAT1, BTG2, CBFB, CCDC106, CCND1, COL18A1, COL1A1, CPA3, CRHBP, CYP1A1, DLX6, EP300, EPHA2, GALC, GATA1, GLG1, H1-3, HBG1, HDC, IFNG, ITGA5, KAT2A, KCTD6, KDM6B, LOC107986800, MRPL13, MYO7B, PAX5, PIM1, PPP2CB, PRAME, PRKCB, PSMA1, PTEN, RARA, RSPO3, RUNDC1, RUNX1, RUNX2, RUNX3, S100A4, SCAMP4, SMAD4, ST18, STK17B, STUB1, TEAD3, TGFB1, TJP1, TRIM28, TRIM55, UBXN1
Column: 41375_2022_1508_MOESM1_ESM.xlsx-Supplementary_Table_1-Unnamed_6
Caption: Here, we first confirm that the upregulated genes of the RUNX**1**  Supplementary Tables 1 to 7

Genes (60): AGO3, ALDH1A1, ALOX5AP, AMFR, AMIGO2, ANKRD40, ATP5MC2, AUTS2, BAX, CASP8, CCND1, CD200, CDKN1A, CDKN2D, CLEC14A, CRTC2, CSF1, CYP1B1, DIPK1A, DPY30, ELP5, ESR1, F2RL1, GATA2, GDAP1L1, GLI2, GLI3, GP1BB, H2AC8, HDAC4, HDC, IL10RA, IL2, ITGBL1, KAT2B, KLF16, KLHL36, KLLN, MTBP, NMT2, OSM, PCDHA6, PIKFYVE, PLEC, PSMA2, PTGES3L-AARSD1, PXDN, RAB7A, RUNX1, SEH1L, SERPINB13, SH2B3, SKI, SPP1, STARD10, TCF7, TEAD4, TP53, ZBP1, ZNF524
Column: 41375_2022_1508_MOESM1_ESM.xlsx-Supplementary_Table_1-Unnamed_7
Caption: Here, we first confirm that the upregulated genes of the RUNX**1**  Supplementary Tables 1 to 7

Genes (58): ADAT3, AGO4, ALDH1A2, AMMECR1, ANK1, ANXA2, AP1AR, APLP2, ARHGAP31, BGLAP, BMI1, C6orf47, CCND2, CCR6, CD19, CDK17, CDKN2A, CH25H, CTDNEP1, CYP1A1, ENTPD1, EP300, ESRRA, FIZ1, GATA3, GLI3, GUCY1A1, H2BC8, HBA1, HDAC3, IL2RA, JMY, KRAS, KRI1, LRRC32, LTB, MAML1, MEX3D, MMP13, NFIC, OPALIN, PCDHA5, PLEC, PMP22, PRKACG, PSMA3, PTGES3L, RUNX2, SOCS3, ST18, TCF7L1, TMEM187, VASP, WBP2, WWTR1, YAE1, ZFHX3, ZP1
Column: 41375_2022_1508_MOESM1_ESM.xlsx-Supplementary_Table_1-Unnamed_8
Caption: Here, we first confirm that the upregulated genes of the RUNX**1**  Supplementary Tables 1 to 7

Genes (53): ABHD12B, ACSF3, AMIGO2, ANPEP, APOE, AQP5, ARHGAP39, ARID1A, BAG6, BMP2, CBFB, CCND3, CD1A, CDK6, CREBBP, CREM, DUSP6, ENTPD7, FBXW7, FCER1A, FIP1L1, GATA1, H2AB1, H2AC15, H4C5, HBE1, HDAC3, HDAC6, HSPB1, JUNB, MAML2, MGAT4B, MGME1, NFATC2, PCDHB13, PEX14, PKM, PLXNC1, PSMA4, PXDN, RIPK4, RUNX1, RUNX2, SCAMP4, SDK2, SH3TC1, SOCS4, ST3GAL1, TCF7L2, TTC7B, YAP1, ZNF175, ZNF491
Column: 41375_2022_1508_MOESM1_ESM.xlsx-Supplementary_Table_1-Unnamed_9
Caption: Here, we first confirm that the upregulated genes of the RUNX**1**  Supplementary Tables 1 to 7

Genes (48): ANK3, AP1S1, APOBR, AQP1, AQP7, ARID1B, ATP5F1D, CBFB, CBX2, CD1B, CDK6, CIRBP, CRHBP, CTNNB1, EPS8, FRA10AC1, GDPD5, GP1BA, GPANK1, GSK3B, H1-2, H2AC14, H2AC8, H2BC15, H2BC3, HDAC4, HES1, HOOK2, ID1, IL1A, LPAR5, MAML3, MMADHC, NOSIP, NSMF, OPALIN, PDE5A, POU3F2, PSMA5, PTK2, RGS2, RHBDF2, RNF6, RUNX1, RUNX3, S100A16, SNX5, TBC1D14
Column: 41375_2022_1508_MOESM1_ESM.xlsx-Supplementary_Table_1-Unnamed_10
Caption: Here, we first confirm that the upregulated genes of the RUNX**1**  Supplementary Tables 1 to 7

Genes (49): ABCA9, ANXA2, APOM, APP, AQP3, ARAP3, ARFGEF2, ARID2, CBX4, CCL3L3, CCNB1, CD1C, CYP1A1, EP300, ESCO1, GDF15, GPR146, H2AB1, H2AC18, H3C4, H4C11, HBA1, HDAC6, HEY1, HIVEP3, IFI16, ITM2A, LRFN2, MAMLD1, MOV10, MRPS18C, MUC20, PHF1, PSMA6, RBL2, RHOBTB3, S100B, SDK2, SEPTIN9, SFXN5, SLC18A2, SQSTM1, STK17B, TCTN2, TGFB1, TGFBR1, TNFRSF18, TNFRSF1B, ZDHHC11
Column: 41375_2022_1508_MOESM1_ESM.xlsx-Supplementary_Table_1-Unnamed_11
Caption: Here, we first confirm that the upregulated genes of the RUNX**1**  Supplementary Tables 1 to 7

Genes (47): ADARB1, ANTKMT, APBA2, APOE, ARAP3, ARG2, ARHGEF10, ASH2L, ATP6V0A2, C1QTNF4, CBX6, CCND1, CD1E, DDR1, DDX39B, FASN, FOXO3, GBA1, H2AC14, H2AC19, H2AC7, H3C11, HDC, HELQ, HES1, HEY2, HOMER3, IL17RB, JAZF1, LDLRAD4, LY9, MAP1LC3B2, MSX2, MTHFD2, NOTCH1, PARVG, PML, PPIA, PSMA7, RHOF, RNF216, S100A16, S100A5, SELPLG, ST3GAL1, UQCC3, ZNF616
Column: 41375_2022_1508_MOESM1_ESM.xlsx-Supplementary_Table_1-Unnamed_12
Caption: Here, we first confirm that the upregulated genes of the RUNX**1**  Supplementary Tables 1 to 7

Genes (47): ABCA9, ANKRD10, ARG2, ARHGEF12, ARL4A, ASRGL1, ATRX, AUTS2, CBX8, CD46, CD79A, CDK1, DAB2IP, DENND5A, DNAAF2, DUSP6, H2AC18, H2AC20, H2BC7, HDAC4, HEY1, HPGDS, IFT54, IL10RA, JUP, KCNJ4, LBHD1, LRRC61, MAF, MATN2, MGAT4B, MOGS, NKX3-2, PCNA, PER1, PLEKHG3, PMF1, PSMB1, PTPN11, RBPJ, S100P, SCN3A, SPATA9, TFAM, TMEM259, ZBP1, ZNF337
Column: 41375_2022_1508_MOESM1_ESM.xlsx-Supplementary_Table_1-Unnamed_13
Caption: Here, we first confirm that the upregulated genes of the RUNX**1**  Supplementary Tables 1 to 7

Genes (48): ARHGEF12, ARID5A, ARL4A, ARMCX2, AXIN1, BCL2, BCOR, BTBD19, C1QTNF4, CBLL1, CCDC142, CDK4, CLC, CSNK2A1, CSNK2B, DBNDD1, ECM1, F2R, H2AC19, H2AC4, H4C13, HES1, HEY2, HSPB1, KRT86, LMAN2L, LTBP1, MAPK1, MLC1, MYNN, NR3C1, ORAI2, PLEC, PMF1-BGLAP, PRKACG, PROM1, PSMA2, PSMB10, PTTG1IP, RUNX1, RUNX3, SETD5, SLFN14, SOX4, TSEN34, ZNF274, ZNF524, ZNF581
Column: 41375_2022_1508_MOESM1_ESM.xlsx-Supplementary_Table_1-Unnamed_14
Caption: Here, we first confirm that the upregulated genes of the RUNX**1**  Supplementary Tables 1 to 7

Genes (47): ACTN1, ARID5B, ATP1B3, ATXN1, BCL3, BIN2, BLK, BMP10, CDKN1A, CHLSN, CPA3, CSNK2A2, DYNLT4, EHMT1, EMP1, F2RL1, FIZ1, GAS7, GPR132, H1-3, H1-5, H2AC20, H2AC6, IHH, IL2RA, ITGA4, LBHD1, LTC4S, MAD2L1BP, MAPK3, MBOAT7, MIDN, MRPL32, MS4A2, NAP1L1, PCDHB12, PPARGC1A, PSMB2, RASSF5, RUNX1, SCN3A, SEPTIN9, SNW1, SRC, TM4SF1, TUBA1C, ZBTB7B
Column: 41375_2022_1508_MOESM1_ESM.xlsx-Supplementary_Table_1-Unnamed_15
Caption: Here, we first confirm that the upregulated genes of the RUNX**1**  Supplementary Tables 1 to 7

Genes (46): ARMCX2, ATP5ME, BAALC, BIRC3, BMI1, BRCA1, CCL3L3, CD1A, CD248, COL1A1, CORO2A, CSNK2B, CYP1B1, ERCC1, ERG, FHL1, H2AC4, H2AC7, H3C2, H4C5, H4C7, ITGAL, JMJD8, MAF, MBNL1, MYL4, NCF1, NEFH, PCDHA2, PJA2, PPARGC1B, PPFIBP2, PPIE, PROM1, PSMB3, RB1, S100A3, SERPINI1, TMEM176B, TMEM230, TNRC6A, TSEN34, TTC31, UBE2I, UQCC3, ZBTB46
Column: 41375_2022_1508_MOESM1_ESM.xlsx-Supplementary_Table_1-Unnamed_16
Caption: Here, we first confirm that the upregulated genes of the RUNX**1**  Supplementary Tables 1 to 7

Genes (44): ADAT3, BAMBI, BCL2A1, BIN1, BRD1, BTBD19, C11orf21, C20orf203, CBFB, CUL1, DDX59, ENTPD1, EP300, FSCN1, GBP2, H2AC4, H2AC6, H2AC8, JAG1, LBHD1, MAD1L1, MAPK1, MRTFA, MYLK, NUGGC, PDCD10, PDE4C, PDZD8, PNP, PPFIBP1, PSMA1, PSMB4, PTK2B, RUNX2, SCHIP1, SH3BP2, SNAPC2, SOX2, ST18, TGFBRAP1, TNRC6B, TSPAN16, TTF2, UQCC3
Column: 41375_2022_1508_MOESM1_ESM.xlsx-Supplementary_Table_1-Unnamed_17
Caption: Here, we first confirm that the upregulated genes of the RUNX**1**  Supplementary Tables 1 to 7

Genes (46): ADAMTSL2, ARCN1, BBIP1, BET1L, BTG1, BZW2, C1orf216, CBX2, CYRIA, DLX5, DYNLT4, ESYT1, FGL2, GDF15, GK, H2AC7, H2AJ, H3C4, H3C7, HIPK2, IL2RA, JAML, KAT2A, LZTFL1, MAPK3, NCF4, P2RY2, PAX5, PCDHA7, PDLIM1, PHF19, PILRA, PIP4P1, PRDX2, PRMT2IP, PSMA2, PSMB5, QPRT, RBL2, RNF11, SATB2, SCAMP4, SETD1B, THEMIS2, TNRC6C, ZBTB45
Column: 41375_2022_1508_MOESM1_ESM.xlsx-Supplementary_Table_1-Unnamed_18
Caption: Here, we first confirm that the upregulated genes of the RUNX**1**  Supplementary Tables 1 to 7

Genes (45): BAALC, BNIP3L, C15orf62, C3AR1, CACNB1, CAMK1, CBX4, CCDC85B, CD19, CD28, COQ2, CORO2B, DLX6, DPAGT1, ERF, GALNT10, GGA2, GNAI1, GPR183, H2AC7, H2AC8, H2AX, HOMER3, KAT2B, KIFAP3, MRPL52, MYCBP2, NTN5, PBRM1, PF4, PLAA, PMP22, PMVK, PSMA3, PSMB6, RB1, RIC8A, RNASEH2A, SOX18, SOX4, SP7, UBE2Q1, YAF2, ZDHHC11, ZFTA
Column: 41375_2022_1508_MOESM1_ESM.xlsx-Supplementary_Table_1-Unnamed_19
Caption: Here, we first confirm that the upregulated genes of the RUNX**1**  Supplementary Tables 1 to 7

Genes (43): ABCB9, AGRN, ARHGEF7, C1QBP, CAMK2G, CAPG, CBX6, CCL7, CCM2, CDKN2D, ENTREP3, ESR1, GM2A, GRHL3, GUCY1A1, H2AJ, H2AZ1, H3C3, H4C5, HLA-DQA2, HSPB1, IFT74, KIF21B, KRAS, LRCH4, NDUFA5, NOL4L, PCDHB14, PCGF5, PPAN-P2RY11, PSMA4, PSMB7, PURA, RBM14, RNF125, SCHIP1, SLC27A2, SLC39A1, SRC, TBC1D4, TFPI, TOP1MT, TOX2
Column: 41375_2022_1508_MOESM1_ESM.xlsx-Supplementary_Table_1-Unnamed_20
Caption: Here, we first confirm that the upregulated genes of the RUNX**1**  Supplementary Tables 1 to 7

Genes (42): ACTRT3, ACY3, APOM, BCL6B, C1orf162, CA2, CALU, CBFA2T3, CBLL1, CBX8, CD163, CDK13, CNN2, ESRRA, FBXO24, GNB5, H2AX, H2AZ2, H2BC7, H2BC9, H3C6, HSPB1, ID1, LEF1, MAGIX, MSL1, NEK6, NFATC3, PAX5, PHC1, PPAN, PSAP, PSMA5, PSMB8, RPH3A, RUNX2, SCN2B, SELPLG, TGFBR1, TM4SF1, UCMA, XCR1
Column: 41375_2022_1508_MOESM1_ESM.xlsx-Supplementary_Table_1-Unnamed_21
Caption: Here, we first confirm that the upregulated genes of the RUNX**1**  Supplementary Tables 1 to 7

Genes (42): ADRB1, ANGPTL6, APBA3, CALCRL, CAVIN1, CCL2, CCND1, CD180, CD19, CD6, CDC25B, CDYL, CXXC5, FBXW7, GPR171, H2AZ1, H2BC1, H2BC14, HSP90AB1, HSPE1, IFI16, IQCJ-SCHIP1, MAML1, MBOAT7, OGFOD2, ORAI3, P2RY8, PARVG, PHC2, PSMA6, PSMB9, RNF220, SATB2, SH2B3, SIGLEC6, TASOR2, TBCD, TMEM208, UBC, UCHL1, VASP, WWTR1
Column: 41375_2022_1508_MOESM1_ESM.xlsx-Supplementary_Table_1-Unnamed_22
Caption: Here, we first confirm that the upregulated genes of the RUNX**1**  Supplementary Tables 1 to 7

Genes (38): ANG, ARHGEF28, ARID3A, CBS, CCNA1, CCND2, CCNG2, CD1D, CDHR3, CHD9, CSKMT, ESRP2, GLI2, H2AC17, H2AZ2, H2BC10, HBA1, HLA-DQA2, ID1, IL17RB, MAML2, MLLT10, MRC1, NCF4, P2RY11, PEAK3, PHC3, PSMA7, PSMC1, RIMOC1, SELENOT, SGK2, SLC16A3, SMAD1, TENT5C, TGFBR3L, WBP1, YAP1
Column: 41375_2022_1508_MOESM1_ESM.xlsx-Supplementary_Table_1-Unnamed_23
Caption: Here, we first confirm that the upregulated genes of the RUNX**1**  Supplementary Tables 1 to 7

Genes (40): ACY3, ALDOA, CCL8, CCND1, CCND3, CD200, CLPX, CORO6, CSKMT, EFNA3, FAM151B, GLI3, GRB2, H2AC14, H2BC1, H2BC11, H2BC17, HBB, IFI16, IL1RN, INTS5, LTC4S, MAML3, NEURL4, NIPBL, OGG1, PSMA8, PSMC2, RING1, SLC16A3, SLC2A5, SMAD4, TENT5C, TPD52L2, TTYH2, TYROBP, YES1, ZBTB7C, ZNF426, ZNFX1
Column: 41375_2022_1508_MOESM1_ESM.xlsx-Supplementary_Table_1-Unnamed_24
Caption: Here, we first confirm that the upregulated genes of the RUNX**1**  Supplementary Tables 1 to 7

Genes (38): ADORA3, ANXA4, C11orf98, C6orf47, CBARP, CBFA2T3, CCND2, CCND3, CCNH, CD226, CD79B, CFAP263, CHD7, COL19A1, CRELD2, CXCL10, E2F4, FAM151B, GGCT, GPR68, GPSM3, GSK3B, H1-3, H2BC10, H2BC12, HBG1, IL17RB, JUNB, KLF6, MAMLD1, PSMB1, PSMC3, RNF2, SLC45A4, SMAD6, U2AF2, ZNF521, ZNF581
Column: 41375_2022_1508_MOESM1_ESM.xlsx-Supplementary_Table_1-Unnamed_25
Caption: Here, we first confirm that the upregulated genes of the RUNX**1**  Supplementary Tables 1 to 7

Genes (39): BLNK, C2CD2L, CCR7, CD180, CD69, CDK6, CH25H, COLGALT2, CRLF2, DGKZ, ESYT1, GET3, GPBP1, GPR68, H2AC17, H2BC11, H2BC13, HAND2, HDC, ISYNA1, IWS1, LILRA2, LRG1, LYL1, MDM2, MGAT1, MTMR3, NDST2, PGBD2, PSMB10, PSMC4, RUNX1, SLC45A4, SP7, SPINK2, THNSL1, TMIGD3, TRAM2, ZNF784
Column: 41375_2022_1508_MOESM1_ESM.xlsx-Supplementary_Table_1-Unnamed_26
Caption: Here, we first confirm that the upregulated genes of the RUNX**1**  Supplementary Tables 1 to 7

Genes (40): ADGB, ARHGAP45, ATL3, CD244, CDC123, CDC42EP3, CDK7, CELSR3, CLEC5A, COLQ, ELF4, ERBB3, H2BC12, H2BC14, HDAC3, HIP1, IL2RG, IQCJ-SCHIP1, JAM3, LRG1, MAGED2, MYC, MYO3B, PCDHGA4, PDE4A, PER1, PGBD2, PRAM1, PSMB11, PSMC5, RYBP, SKIDA1, SNRPD1, SNTB1, SPI1, SRC, STK32B, TMPO, TNFSF13, TUSC2
Column: 41375_2022_1508_MOESM1_ESM.xlsx-Supplementary_Table_1-Unnamed_27
Caption: Here, we first confirm that the upregulated genes of the RUNX**1**  Supplementary Tables 1 to 7

Genes (40): ABHD16B, ALG12, APBA2, APOC2, CD33, CEACAM1, CENPX, CLDN5, COG5, COL1A2, COX6A2, CXXC5, CYTH4, DENND3, EGFR, H2AC16, H2BC13, H2BC15, HDAC4, HLA-DQB1, JUP, LTBP3, MALL, MPL, MRC1, MREG, NKG7, NOTCH1, NRXN3, PHF1, PSMB2, PSMC6, PTK2, RTN3, SASH3, SCMH1, SCN4B, SNTB1, TBC1D10C, UCMA
Column: 41375_2022_1508_MOESM1_ESM.xlsx-Supplementary_Table_1-Unnamed_28
Caption: Here, we first confirm that the upregulated genes of the RUNX**1**  Supplementary Tables 1 to 7

Genes (38): ASGR2, ATP6V0C, AVP, BCKDK, CD36, CEP162, CH25H, CORO6, CPD, CR1, CRHR1, CYB5D2, DUS4L-BCAP29, GPBP1L1, H2BC14, H2BC17, H2BC26, H3C6, H4C2, H4C7, HDAC6, HGF, HNRNPH1, KANK2, LYL1, MGAT5, MMP14, NAP1L1, PSMA1, PSMB3, PSMD1, PTP4A2, SCML1, SIRPB1, SMARCA2, WWTR1, ZBTB46, ZC3H12A
Column: 41375_2022_1508_MOESM1_ESM.xlsx-Supplementary_Table_1-Unnamed_29
Caption: Here, we first confirm that the upregulated genes of the RUNX**1**  Supplementary Tables 1 to 7

Genes (40): AKAP5, AKT1, APBA2, ARRB2, CCL3L3, CD48, CD79B, CH25H, CKB, COLGALT2, COPS6, CPM, CPNE7, CREBBP, CTRL, DUS4L, GALE, GZF1, H2AC25, H2BC15, H2BC21, H4C7, HDAC4, HES1, HOXA3, HPN, ICAM3, INTS15, KLHL26, NQO1, PSMA2, PSMB4, PSMD10, RNASE4, RPS6KB2, RTN2, SMARCA4, TRIR, YAP1, ZZEF1
Column: 41375_2022_1508_MOESM1_ESM.xlsx-Supplementary_Table_1-Unnamed_30
Caption: Here, we first confirm that the upregulated genes of the RUNX**1**  Supplementary Tables 1 to 7

Genes (39): ALG3, ATP2A3, BLNK, CCDC78, CD52, CD86, CLEC2B, COL1A2, CREM, CROCC, CSF2, CTR9, CUTA, CXCR3, FBLN2, GLB1L3, H2BC17, H2BC3, H3C12, HEY1, IL6R, IRF4, ITGB2, KIF2C, LY6E, NRCAM, PSMA3, PSMB5, PSMD11, PTK2, SCML1, SIRPG, SMARCB1, STXBP5, UROD, WBP2, YES1, ZNF440, ZNF580
Column: 41375_2022_1508_MOESM1_ESM.xlsx-Supplementary_Table_1-Unnamed_31
Caption: Here, we first confirm that the upregulated genes of the RUNX**1**  Supplementary Tables 1 to 7

Genes (39): ARHGAP45, CALCRL, CCDC12, CCDC169, CD55, COCH, COLGALT2, CRHBP, CSNK2A1, CYP11A1, EEF1AKMT4, GPD2, GPR146, H2BC21, H2BC4, H3C10, H3C7, HEPACAM2, HEY2, IFNGR1, IQGAP2, ITGB7, MACF1, MBP, NTS, PSMA4, PSMB6, PSMD12, RABEP2, RXRA, SHARPIN, SMAD3, SMARCC1, SNTB2, STK32B, STYK1, TLK1, ZNF521, ZNF668
Column: 41375_2022_1508_MOESM1_ESM.xlsx-Supplementary_Table_1-Unnamed_32
Caption: Here, we first confirm that the upregulated genes of the RUNX**1**  Supplementary Tables 1 to 7

Genes (39): ASB2, ATG16L2, ATP6V0A1, CD82, COL3A1, CSF1, CSNK2A2, CTSL, DAPK2, ERF, H2BC3, H2BC5, HDAC4, HIVEP3, HSP90AB1, IL21R, IVNS1ABP, LRIG1, MAF1, MARCHF6, NFATC3, NRXN3, P2RX4, PFN1, PPM1N, PRKCZ, PSMA5, PSMB7, PSMD13, RPN2, SH2B3, SIGLEC5, SLFN14, SMARCC2, SNAI3, SS18L2, STXBP5, TOX2, USP3
Column: 41375_2022_1508_MOESM1_ESM.xlsx-Supplementary_Table_1-Unnamed_33
Caption: Here, we first confirm that the upregulated genes of the RUNX**1**  Supplementary Tables 1 to 7

Genes (39): AKT1, CCDC169, CCDC97, CDC42SE1, CEBPA, CREM, CSNK2B, CTDSPL, CTU2, CXCL5, DCUN1D1, DENND3, DNAJC16, EEF1AKMT4-ECE2, ENKUR, H2BC4, H2BC6, H3C7, HAPSTR1, HGF, IGF2BP3, IHH, JCAD, KAT2B, MECOM, MRTFA, MTIF3, PCDHA3, PLAT, PLD3, PLXNA4, PSMA6, PSMB8, PSMD14, RNF31, SMARCD1, TAGLN2, TMEM88, ZNF646
Column: 41375_2022_1508_MOESM1_ESM.xlsx-Supplementary_Table_1-Unnamed_34
Caption: Here, we first confirm that the upregulated genes of the RUNX**1**  Supplementary Tables 1 to 7

Genes (39): AKT1S1, ATOSB, CCDC12, CD248, CEBPE, CPNE7, CRHBP, CTLA4, CTPS1, CYP1A1, DIAPH1, DMXL2, DPT, FIBP, GMEB2, H2BC5, H2BC7, H3C12, H4C1, HECTD3, ITGA5, KLF13, KRTAP5-10, LDLRAD4, LGALS1, LRIG1, MEF2C, MPZL3, MSR1, PNP, PNRC1, PSMA7, PSMB9, PSMD2, RPS26, SMARCD2, TMEM151B, TSPO, WT1
Column: 41375_2022_1508_MOESM1_ESM.xlsx-Supplementary_Table_1-Unnamed_35
Caption: Here, we first confirm that the upregulated genes of the RUNX**1**  Supplementary Tables 1 to 7

Genes (38): ALDH3B1, ARHGEF7, CEP112, CEP85, CHD4, CSKMT, CTSK, CXCL10, CXCL8, DDR1, DRC3, EEF1D, EMP1, H2AC11, H2BC6, H2BC8, H4C2, ITGBL1, LLGL2, LTB, MEIS1, NBEAL2, OR2V1, PLXNA4, PSMB1, PSMC1, PSMD3, QPRT, RPS9, SEC22C, SERTAD2, SIRPA, SMARCD3, SMIM3, SUSD3, ZC3H3, ZNF324B, ZNF683
Column: 41375_2022_1508_MOESM1_ESM.xlsx-Supplementary_Table_1-Unnamed_36
Caption: Here, we first confirm that the upregulated genes of the RUNX**1**  Supplementary Tables 1 to 7

Genes (37): C11orf98, C12orf57, CALCRL, CFLAR, CTSL, CYP1A1, DENND5A, DNMT3A, DTNA, ELAPOR2, FXYD2, H2BC7, H2BC9, JAG1, LGALS3, MAP3K2, MPL, MROH8, MYPOP, NBEAL2, NOTUM, PCDHGA2, PHF21A, PLAAT5, PPP1CA, PSMB10, PSMC2, PSMD4, PSME2, RBPMS, RPS9, SMARCE1, SPIRE2, TBC1D17, TSPO, TXNRD2, WDR49
Column: 41375_2022_1508_MOESM1_ESM.xlsx-Supplementary_Table_1-Unnamed_37
Caption: Here, we first confirm that the upregulated genes of the RUNX**1**  Supplementary Tables 1 to 7

Genes (39): ABHD16A, CHN1, CHST12, CTSV, DAB2, DAG1, DEFA4, DFFA, DHRS9, EMC9, ENO3, EP400, GATB, H2BC10, H2BC11, H2BC12L, H2BC8, ICOS, IL21R, MAF, MDM4, MTSS1, MYLIP, PLEC, PPP1R35, PSMB2, PSMC3, PSMD5, PYCR3, RBPJ, SELPLG, SIRPA, SLC7A11, STING1, TIGD5, TRIM27, YAF2, ZC3H14, ZNF581
Column: 41375_2022_1508_MOESM1_ESM.xlsx-Supplementary_Table_1-Unnamed_38
Caption: Here, we first confirm that the upregulated genes of the RUNX**1**  Supplementary Tables 1 to 7

Genes (38): ADCY7, ADGRE5, AKAP8L, ATXN1L, CCDC28B, CDS2, CIAO1, COMT, DDAH2, DDR1, DKK2, DPY30, DYNC1I2, EPHB2, GPSM3, GRAP2, H2BC26, H2BC9, JAG1, JCAD, LAIR1, MAPK1, MGAT1, MLLT11, MT1H, MYRF, NIN, NLRC3, NR4A2, PSMB3, PSMC4, PSMD6, SEPTIN7, SOX4, SYCP2, UNC13D, WFS1, ZNF132
Column: 41375_2022_1508_MOESM1_ESM.xlsx-Supplementary_Table_1-Unnamed_39
Caption: Here, we first confirm that the upregulated genes of the RUNX**1**  Supplementary Tables 1 to 7

Genes (37): ADAT3, ARG1, ARID3A, CKAP4, CLCN3, CMTM6, DDR1, DDX18, DNAJB2, EEF1D, ELF1, ELK3, ERC1, ESYT2, FBXO46, H2BC12L, H3-3A, HSP90AB1, IRF8, ITGB2, MAPK3, MSR1, MT1G, NEFH, P2RY14, POC1B, PSMB4, PSMC5, PSMD7, PTPN21, SEPTIN9, SYNGAP1, TCF7L2, TGOLN2, USF1, USP3, ZBTB45
Column: 41375_2022_1508_MOESM1_ESM.xlsx-Supplementary_Table_1-Unnamed_40
Caption: Here, we first confirm that the upregulated genes of the RUNX**1**  Supplementary Tables 1 to 7

Genes (37): ADAT3, BET1L, CAPG, CD300C, CLC, CXXC5, DDX24, DNASE2, EIF3G, ELF2, EMP1, ESR1, FOSL1, GNA12, H2BC26, H2BC9, H3-3B, HLA-DOA, LAMA3, LRRC23, MMP13, MMP14, MTURN, NPR3, PACC1, PADI2, PCDHA1, PSMB5, PSMC6, PSMD8, RIGI, SCAMP4, TCF25, TIGD5, TM4SF1, ZKSCAN3, ZSCAN31
Column: 41375_2022_1508_MOESM1_ESM.xlsx-Supplementary_Table_1-Unnamed_41
Caption: Here, we first confirm that the upregulated genes of the RUNX**1**  Supplementary Tables 1 to 7

Genes (38): ANXA6, C10orf105, CLN5, CRCP, CUTA, DEPTOR, DEXI, DUSP6, EP300, FHOD1, FIG4, H2BC9, H3-3A, H3C1, H3C4, H3C8, HIPK1, ICOS, LAMB4, LRRC8B, MSX2, NUDT11, PCSK4, PDE4A, PGM1, PSMB6, PSMD1, PSMD9, RBM4B, RIC8A, SCAMP4, STAT3, TCEA2, TMEM176B, TOP1MT, TRH, WDR49, ZNRD2
Column: 41375_2022_1508_MOESM1_ESM.xlsx-Supplementary_Table_1-Unnamed_42
Caption: Here, we first confirm that the upregulated genes of the RUNX**1**  Supplementary Tables 1 to 7

Genes (37): ARID3A, BANP, BTG2, CCR6, CD53, CHN1, CSF1, DGKE, DHRS9, ECM1, EIF5A, ESR1, FNTB, H2AC7, H3-3B, H3C10, H3C2, HCST, IFT46, MYD88, MYO5C, NKX3-2, PFKFB3, PIP4P1, PLEC, PLXNC1, PSMB7, PSMD10, PSME1, REEP6, RESF1, RHPN1, ROBO1, SYCP2, TBL2, UCHL1, ZNF814
Column: 41375_2022_1508_MOESM1_ESM.xlsx-Supplementary_Table_1-Unnamed_43
Caption: Here, we first confirm that the upregulated genes of the RUNX**1**  Supplementary Tables 1 to 7

Genes (38): ADGRE5, ADGRL2, ARG1, CCN2, CSF2RB, DBNDD1, DKC1, DNAJB5, EEF1A2, FAM135A, FIBP, FOSL1, FOXP3, H2AC4, H3C1, H3C11, ILDR1, INO80B, KAZALD1, MTURN, MYO1D, NPL, NR3C1, PLCG2, PSAP, PSMB8, PSMD11, PSME2, PTDSS1, PTGER3, PTPRCAP, RXYLT1, STOML2, TLE6, TMEM109, TTBK1, VCAN, WFS1
Column: 41375_2022_1508_MOESM1_ESM.xlsx-Supplementary_Table_1-Unnamed_44
Caption: Here, we first confirm that the upregulated genes of the RUNX**1**  Supplementary Tables 1 to 7

Genes (37): AHNAK2, ALOX5AP, CALN1, CHSY1, CST7, CUTA, DLAT, DNAH10, DRAM1, ECE1, EIF4A1, ELANE, ESYT2, FAM89B, FRYL, GATA1, H3C10, H3C12, H4C1, HELLS, IRF8, MIDN, MRPL11, PADI2, PPARGC1A, PSMB9, PSMD12, PSME3, PTBP1, PTPN22, PTPN6, RAD50, SIKE1, SLC2A5, SNN, TLE2, ZNF217
Column: 41375_2022_1508_MOESM1_ESM.xlsx-Supplementary_Table_1-Unnamed_45
Caption: Here, we first confirm that the upregulated genes of the RUNX**1**  Supplementary Tables 1 to 7

Genes (36): AHNAK, CCDC71L, CD200, CNIH2, CSTA, DAW1, DNAAF2, DUSP6, E2F3, EMP1, FUT6, GALNT4, GATA2, GUK1, H3C11, H3C13, H4C12, H4C2, HLA-DOA, MTERF3, PGM1, PLA2G15, PPARGC1B, PSMC1, PSMD13, PSMF1, RAC3, RGS2, S100P, SIRPG, SMAD7, SOCS2, STAT1, SYNGAP1, TRAF3IP3, XKR6
Column: 41375_2022_1508_MOESM1_ESM.xlsx-Supplementary_Table_1-Unnamed_46
Caption: Here, we first confirm that the upregulated genes of the RUNX**1**  Supplementary Tables 1 to 7

Genes (36): ABCG1, ATMIN, CPPED1, CTSG, CTSW, DUSP14, E2F5, ENPP2, GATA3, GJB5, H2AC13, H3C12, H3C14, HAGHL, HCFC1, HCST, HPCAL4, KAZALD1, LY9, NAA38, PKM, POC1B-GALNT4, PPM1D, PSMC2, PSMD14, RNF24, RPL37, RPS27A, RUFY3, SOX4, SPCS1, TEX22, THAP5, TRH, VAMP2, WDFY3
Column: 41375_2022_1508_MOESM1_ESM.xlsx-Supplementary_Table_1-Unnamed_47
Caption: Here, we first confirm that the upregulated genes of the RUNX**1**  Supplementary Tables 1 to 7

Genes (34): ATRN, BSG, CLTCL1, CXCR4, DUSP6, ECM1, ERG, FGD5, FOS, GLE1, GLT8D1, GP1BA, H3C1, H3C13, H3C15, ISG15, NHERF1, OLFML3, PDE8A, PHF20, PJA2, PROX2, PSMA1, PSMC3, PSMD2, ROCK2, RUNX3, TAF9B, UBXN1, VAMP2, WBP1, YPEL3, ZNF837, ZNRF3
Column: 41375_2022_1508_MOESM1_ESM.xlsx-Supplementary_Table_1-Unnamed_48
Caption: Here, we first confirm that the upregulated genes of the RUNX**1**  Supplementary Tables 1 to 7

Genes (36): ADD1, CCL3, CYBB, EBNA1BP2, EMP1, ETNK1, GGNBP2, GPAM, GPATCH8, H2AX, H2BC13, H3C14, H3C2, H4C4, KATNAL1, MADD, NINJ2, NPL, PIK3R3, PIKFYVE, PLPPR3, PPARD, PSMA2, PSMC4, PSMD3, RARS2, RET, S100B, SDK1, SEM1, SERINC3, SORBS3, TAL1, TRIM28, XBP1, ZNF646
Column: 41375_2022_1508_MOESM1_ESM.xlsx-Supplementary_Table_1-Unnamed_49
Caption: Here, we first confirm that the upregulated genes of the RUNX**1**  Supplementary Tables 1 to 7

Genes (37): ARHGAP25, ARID5A, CIAO2B, CYB5D1, CYP1B1, ECE1, ECHS1, ENC1, EXT1, FPR1, GABARAP, GGNBP2, GPR15, H2AB1, H3C15, H3C2, H3C3, H4C2, H4C9, HOXA7, MAGIX, MGAT5, MYO5C, NFKBID, PIERCE2, PSMA3, PSMC5, PSMD4, SDC2, SKAP1, SLF1, SMURF1, TERT, TIGD5, TSPAN7, ZNF611, ZNF668
Column: 41375_2022_1508_MOESM1_ESM.xlsx-Supplementary_Table_1-Unnamed_50
Caption: Here, we first confirm that the upregulated genes of the RUNX**1**  Supplementary Tables 1 to 7

Genes (36): CCDC12, CCN2, CYP51A1, DBN1, DNAJB9, DSCAML1, ECI2, EEF1D, EPS8, FABP3, GPR19, GPR68, H2AC14, H3C2, H3C4, IGSF21, IRF2BP1, KIAA2013, MB21D2, MMP28, NFKBID, ORC3, PIGV, PSMA4, PSMC6, PSMD5, PYCR3, RAB24, SIX5, SLC38A1, SLC50A1, SMURF2, TFAM, TMEM187, XKR6, ZNF385A
Column: 41375_2022_1508_MOESM1_ESM.xlsx-Supplementary_Table_1-Unnamed_51
Caption: Here, we first confirm that the upregulated genes of the RUNX**1**  Supplementary Tables 1 to 7

Genes (36): AHNAK2, C1orf74, CALY, DMTN, EHD2, EPS15, ERG, FCAR, FPR2, FTL, G6PC3, GABARAP, GRIK5, H2AC18, H3C3, H3C6, H4C2, ITGAM, ITGB2, LAIR1, LRRN4CL, NCR3LG1, ORAI3, PCDHGB2, PCM1, PLP2, PSMA5, PSMD1, PSMD6, SMARCA2, SRC, TIE1, WDFY3, ZBTB42, ZBTB7B, ZNF837
Column: 41375_2022_1508_MOESM1_ESM.xlsx-Supplementary_Table_1-Unnamed_52
Caption: Here, we first confirm that the upregulated genes of the RUNX**1**  Supplementary Tables 1 to 7

Paper: PMC8885404 (part 1 of 7)
